Paper: PMC12704654
Source: Rummagene, which extracts columns of genes from supplementary tables. Genes are given as human symbols even where the study used another organism, and not in the table's order.

Column: SC-017-D5SC06346A-s001.pdf-0-S5
Genes (8): RPS20, RPS17, RPS15, RPS18, RPS16, RPS13, RPS21, RPS19

Column: SC-017-D5SC06346A-s001.pdf-1-S21
Genes (9): HTR1E, RPS28, RPS23, RPS25, RPS24, RPS29, RPS26, RPS27, FAU
